Paper: PMC13533780
Gene lists read by software from the paper's tables and supplementary files (Rummagene). Names were converted to human gene symbols, whatever the organism studied; row order is not kept.

Column: JEV2-15-e70361-s002.xlsx-Figure_1F_Venn_Diagram-Unnamed_4; JEV2-15-e70361-s002.xlsx-Figure_3B-Unnamed_12
Genes (142): A1BG, A2M, ABCG2, ACTA1, ACTB, ACTC1, ACTG1, ADAM10, ADIPOQ, AFM, AFP, AGPAT1, AGT, AHSG, ALB, AMBP, ANXA2, ANXA5, AP1M1, APOA1, APOA4, APOC3, APOE, APOH, ARF1, AZGP1, B2M, B4GALT1, BTN1A1, C1QA, C1QB, C3, C4A, C9, CACYBP, CD14, CD36, CD81, CD9, CDC42, CDH1, CDK1, CDK13, CFB, CHI3L1, CHID1, CLDN3, CLU, CSN1S1, CSN2, CSN3, CST3, CSTF2, CTBP2, CUTA, DNAJC3, EEF1A1, EEF1A2, EZR, F2, FGA, FGB, FGFBP1, FGG, FN1, GAPDH, GC, GPC1, GPRC5C, GSN, GSTP1, H2AC20, H2AJ, H2AZ2, H2BC12, H3-3A, H3-5, HP, HPX, HSPA1A, HSPA1B, HSPA2, HSPA5, HSPA8, HTRA1, IST1, ITIH1, ITIH4, ITM2B, KNG1, KRT10, KRT5, KRT7, KRT73, KRT75, KRT79, KRT8, LALBA, LBP, LTF, MFGE8, MIA3, MSN, MVB12A, NME2, NUCB1, PGLYRP1, PIGR, PLG, PLIN2, PRDX1, PRDX4, PRSS1, RAB1B, RDX, RNASE4, RPS27A, SAA1, SAA4, SCN2A, SEPTIN11, SERPINA1, SERPINC1, SERPINF1, SERPINF2, SFN, SIL1, SLC16A1, SLC34A2, TF, THBS1, TTR, UBC, VAMP8, VCP, XDH, YWHAB, YWHAE, YWHAG, YWHAH, YWHAQ, YWHAZ

Column: JEV2-15-e70361-s002.xlsx-Figure_1F_Venn_Diagram-Unnamed_11
Genes (92): A1BG, A2M, ABCG2, ACTG1, ADAM10, AFM, AFP, AGT, AHSG, ALB, AMBP, ANXA2, APOA1, APOC3, APOE, APOH, ARF1, B2M, B4GALT1, BTN1A1, C3, C9, CD14, CD36, CD81, CD9, CDC42, CFB, CLDN3, CLU, CSN1S1, CSN3, CST3, EEF1A1, EZR, F2, FGA, FGFBP1, FGG, FN1, GAPDH, GC, GPRC5C, GSN, GSTP1, HP, HPX, HSPA1A, HSPA2, HSPA5, HSPA8, IST1, ITIH1, ITIH4, KNG1, KRT10, LALBA, LBP, LTF, MFGE8, MIA3, MSN, NME2, NUCB1, PGLYRP1, PIGR, PLG, PLIN2, PRDX1, RAB1B, RDX, SCN2A, SERPINA1, SERPINC1, SERPINF1, SERPINF2, SFN, SLC16A1, SLC34A2, TF, THBS1, TTR, UBC, VAMP8, VCP, XDH, YWHAB, YWHAE, YWHAG, YWHAH, YWHAQ, YWHAZ

Column: JEV2-15-e70361-s002.xlsx-Figure_3B-Unnamed_4
Genes (134): A1BG, A2M, ABCG2, ACTA1, ACTB, ACTC1, ACTG1, ADAM10, AFM, AFP, AGPAT1, AHSG, ALB, AMBP, ANXA5, AP1M1, APOA1, APOA4, APOC3, APOE, APOH, AZGP1, B2M, B4GALT1, BTN1A1, C1QA, C1QB, C3, C4A, C9, CACYBP, CD14, CD36, CD46, CD81, CD9, CDC42, CDH1, CFB, CHI3L1, CHID1, CLDN3, CLU, COLGALT1, CRISPLD2, CSN1S1, CSN2, CSN3, CSTF2, CTSZ, DNAJC3, EEF1A1, EEF1A2, EZR, F2, FGA, FGB, FGFBP1, FGG, FN1, GAPDH, GC, GNAI1, GNAO1, GNAS, GPC1, GPRC5C, GSN, H2AC20, H2AJ, H2AZ2, H2BC12, HP, HPX, HSPA1A, HSPA1B, HSPA2, HSPA5, HSPA8, HSPA9, HTRA1, IDH1, IST1, ITGB1, ITIH1, ITIH4, KNG1, KRT10, KRT5, KRT7, KRT73, KRT75, KRT79, KRT8, LALBA, LBP, LDHA, LDHB, LPL, LTF, MFGE8, MSN, MYH10, NUCB1, PGLYRP1, PGP, PIGR, PLG, PLIN2, PPIA, PPID, PPIF, PRDX1, PRDX4, RAB1B, RDX, RNASE4, RPS27A, SAA1, SAA4, SCN2A, SERPINA1, SERPINC1, SERPINF1, SERPINF2, SIL1, SLC16A1, SLC34A2, TF, THBS1, TTR, UBC, VWA1, XDH

Column: JEV2-15-e70361-s002.xlsx-Figure_3B-Unnamed_20
Genes (27): ADIPOQ, AGT, ANXA2, ARF1, CDK1, CDK13, CST3, CTBP2, CUTA, GSTP1, H3-3A, H3-5, ITM2B, MIA3, MVB12A, NME2, PRSS1, SEPTIN11, SFN, VAMP8, VCP, YWHAB, YWHAE, YWHAG, YWHAH, YWHAQ, YWHAZ

Column: JEV2-15-e70361-s002.xlsx-Figure_3D_PANC1-Unnamed_1
Genes (26): A1BG, AHSG, CSN1S1, EIF4A2, EIF4A3, H2BC11, H2BC12, H2BC12L, H2BC14, H2BC15, H2BC17, H2BC18, H2BC21, H2BC3, H2BC4, H2BC5, H2BC9, HBB, HNRNPA2B1, HP, KRT10, PRDX6, PRSS1, RPS2, RPS4X, SFN

Column: JEV2-15-e70361-s002.xlsx-Figure_3D_PANC1-Unnamed_8
Genes (108): ABCC8, APEH, APOE, ARF1, ARF3, ARF5, B4GALT1, BTF3, CAD, CLU, CPNE3, DDX1, DDX21, DDX3X, DHX15, EEF1AKMT1, EIF2S1, EIF3B, EIF3D, EIF4G1, EIF4H, ELAVL1, FUBP1, G3BP1, GCN1, GSPT1, H1-2, H1-3, H1-4, H1-5, H4C1, HADHA, HMGB1, HNRNPA0, HNRNPD, HNRNPH1, HNRNPL, HNRNPM, IGF2BP2, IGF2BP3, ILF2, ILF3, ITIH2, KHDRBS1, KPNA2, LGALS1, MCM7, ME1, MIF, NARS1, NPEPPS, NSUN2, PABPC3, PABPC4, PCNA, PFAS, PHGDH, PLG, PLS1, PLS3, PRMT5, PRPS1, PRPS1L1, PRPS2, PSMA6, PTBP1, QARS1, RAB1A, RBM3, RBMX, RPL10, RPL10A, RPL10L, RPL11, RPL13A, RPL15, RPL17, RPL21, RPL22, RPL23A, RPL24, RPL30, RPL31, RPL34, RPL9, RPLP2, RPS18, RPS23, RPS8, RPS9, RSL1D1, RTCB, S100A11, SCN2A, SF3B2, SNRPA, SRP14, SRRM2, SRSF3, SRSF7, TARS1, TBCA, TNPO1, TTR, TXN, UBE2V1, UBE2V2, YARS1

Column: JEV2-15-e70361-s002.xlsx-Figure_3D_PANC1-Unnamed_13
Genes (20): ALDOA, CCT3, CCT6A, ECH1, EIF4A3, FASN, HNRNPU, HSPA5, KRT19, KRT8, LDHA, LDHB, MDH2, PGK1, RAN, RPL7A, SFN, VIM, YWHAG, YWHAQ

Column: JEV2-15-e70361-s002.xlsx-Figure_3D_PANC1-Unnamed_20
Genes (19): APOE, CKB, CLU, DDX3X, EIF3B, FUBP1, GSPT1, HMGB1, HNRNPD, ITIH2, NARS1, PABPC3, PHGDH, PLS3, RPL11, RPL31, RPS18, SCN2A, TTR

Column: JEV2-15-e70361-s002.xlsx-Figure_3D_LoVo-Unnamed_1
Genes (67): ACLY, ACTN1, ACTN4, AK2, CACYBP, CAND1, CCT5, CFL1, DDX17, EEF2, EPRS1, FLNA, FLNB, FUBP1, GANAB, GAPDH, GARS1, GART, GSTP1, HBA1, HNRNPAB, HNRNPC, HNRNPH1, HNRNPK, HNRNPU, HSP90B1, HSPA4, IPO5, IQGAP1, KHSRP, KRT1, LDHA, LGALS3, MDH2, NME2, NUCLEOLIN, PABPC1, PAICS, PCBP1, PGAM1, PPIA, PRDX1, PRSS1, PSAT1, RAN, RARS1, RPL12, RPL18, RPS14, RPS27A, SCN2A, SERPINB1, SERPINB5, SND1, SORD, SYNCRIP, TALDO1, TKT, TPI1, UBA1, UBA52, UBB, UBC, UBE2NL, VCL, YWHAZ, ZYX

Column: JEV2-15-e70361-s002.xlsx-Figure_3D_LoVo-Unnamed_8
Genes (128): ABCE1, ABHD11, ACADVL, AHNAK, AKR1A1, ANXA4, APOE, ARF1, ARF3, ARF5, CAD, CLU, COPB2, CSN1S1, CSNK2A1, CSNK2A3, CTSD, DDAH1, DDB1, DDT, DDX1, DDX21, DHX15, DNM1L, DYNC1H1, ECH1, EIF2S1, EIF3A, EIF3B, EIF3C, EIF3CL, EIF3D, EIF4G1, EIF4H, ELAVL1, ESYT1, ETFA, ETFB, ETHE1, FGB, GMPS, GSN, GSPT1, HECTD4, HMGB1, HNRNPA0, HSD17B10, HSD17B4, HUWE1, IARS1, IGF2BP2, IGF2BP3, ILF2, ILF3, ITIH2, KHDRBS1, LGALS3BP, LONP1, LRRC47, MARS1, MATR3, MIF, MTREX, MYG1, NACA, NOP2, NPEPPS, PABPN1, PCBP2, PCNA, PDCD4, PDCD6IP, PDLIM1, PFKP, PLEC, PRPF8, PSMA2, PSMA7, PSMB4, PSMC1, PSMC4, PSMD11, QARS1, RAB1A, RAB7A, RALY, RNPEP, RPL13A, RPL15, RPL17, RPL21, RPL22, RPL24, RPL28, RPL31, RPL34, RPL9, RPLP0, RPS20, RPS23, RPS9, RTCB, S100A11, S100A6, SARNP, SARS1, SART3, SERPINB6, SET, SF3B2, SF3B3, SNRNP200, SNRPA, SRSF7, SSB, STMN1, TARS1, TBCA, TRA2B, TRIM28, TTR, TXN, UBA2, USO1, VARS1, VIM, XPO1, YBX3

Column: JEV2-15-e70361-s002.xlsx-Figure_3D_LoVo-Unnamed_13
Genes (64): AARS1, ACLY, ACTG1, ACTN1, ACTN4, AHCY, AHSG, AK2, ALB, ALDOA, APOA1, CKB, CLIC1, CS, EEF2, FLNB, FUBP1, GANAB, GAPDH, GARS1, GFPT1, GOT1, GSTP1, H2AC11, H2AC12, H2AC14, H2AC18, H2AC20, H2AC25, H2AC4, H2AC6, H2AC7, HNRNPA1, HNRNPA2B1, HNRNPAB, HNRNPD, HNRNPU, HSP90AB1, HSPA4, HSPE1, KHSRP, LTF, MAT2A, MTHFD1, NPM1, NUCLEOLIN, PABPC1, PCBP1, PPIA, RAN, RPL12, RPL27A, RPL8, RPS27A, RPS4X, SCN2A, SERPINA1, SYNCRIP, TPI1, UBA52, UBB, UBC, VCP, ZYX

Column: JEV2-15-e70361-s002.xlsx-Figure_3D_LoVo-Unnamed_20
Genes (114): ABCE1, AKR1A1, ANXA4, APOE, ARF1, ARF3, ARF5, B4GALT1, CAD, CFB, CLU, COPB2, CSN1S1, CSNK2A1, CTSD, DDT, DDX1, DDX21, DHX15, DNM1L, EEF1AKMT1, EIF3A, EIF3C, EIF3CL, EIF3D, EIF4G1, EIF4H, ELAVL1, ESYT1, ETFA, ETFB, ETHE1, FEN1, FGB, GGT1, GSN, GSPT1, HNRNPA0, HSD17B10, HSD17B4, IARS1, ILF2, ILF3, ITIH2, KHDRBS1, LGALS3BP, LONP1, LRRC47, MARS1, MATR3, MIF, MYG1, NACA, NPEPPS, PABPN1, PCBP2, PCNA, PDCD4, PDCD6IP, PDLIM1, PFKP, PPM1G, PRKCSH, PRPF8, PRPS1, PRPS1L1, PRPS2, PSMA2, PSMA7, PSMB4, PSMC1, PSMD11, QARS1, RAB1A, RAB7A, RPL13A, RPL15, RPL17, RPL21, RPL22, RPL24, RPL31, RPL34, RPL9, RPLP0, RPS20, RPS23, RPS9, RTCB, S100A11, S100A6, SARNP, SARS1, SART3, SERPINB6, SET, SF3B2, SF3B3, SNRNP200, SNRPA, SRSF7, STMN1, TARS1, TBCA, THBS1, TRIM28, TTR, TXN, UBE2V1, UBE2V2, USO1, VARS1, XPO1, YBX3

Column: JEV2-15-e70361-s002.xlsx-Figure_3E_PANC1-Unnamed_7
Genes (56): ADGRE2, ADH5, ANXA3, ARID4B, ATXN2L, C9orf78, CASP9, CC2D1A, CHTF8, DNM1L, DUSP12, EHD4, ENO1, FAM50A, GMEB1, GOLGA1, GSK3B, INIP, IRF8, ITGB1, KAT8, KRT78, KRT85, LIG1, LIMA1, LSM14B, MAP7D1, MCM5, MSH3, MYL4, NT5DC2, PDLIM7, PRDX1, PRKACA, PROCR, RAB4B, RAB8B, RAI14, RALY, RBM25, RBMX2, RPS14, RPS3A, RRP1, SAFB, SDHD, SP3, STAT3, TACC1, TGOLN2, TNFAIP1, TP53I11, VMP1, VPS29, VSNL1, ZZEF1

Column: JEV2-15-e70361-s002.xlsx-Figure_3E_PANC1-Unnamed_14
Genes (73): ABI3BP, ADAMDEC1, ADGRE2, ADH5, ANXA3, APBB2, ARID4B, ATIC, C9orf78, CA3, CASP9, CSNK1A1, DBI, DDHD2, DNM1L, DUSP12, DYSF, ECHDC2, EHD4, EHMT2, ELAVL1, ENO1, EPHB2, EREG, FAH, FBXO17, FRG1, GDPGP1, HIKESHI, IGLL5, INIP, IRF4, ISCU, KRT78, KRT9, LAD1, LIG1, LIMA1, LIPH, LRFN4, LSM14A, LSM14B, MCM5, MSH3, NAPG, NCAPD2, NT5DC2, PDXP, PHACTR2, PKM, PROCR, PSMD9, PSMF1, PTPRG, RAB8B, RALY, RASSF7, RBM25, RRS1, SDHD, SEMA3A, SP3, STARD10, STAT3, TACC1, TIMM22, TMEM33, TMEM87A, TNFAIP1, TNFAIP2, TP53I11, VPS29, ZZEF1

Column: JEV2-15-e70361-s002.xlsx-Figure_3E_PANC1-Unnamed_21
Genes (61): APOC1, ATXN1, ATXN2L, CC2D1A, CCDC86, CHTF8, CYGB, DUS2, EEA1, EVI5L, FAM50A, GMEB1, GOLGA1, GSK3B, HMOX1, HNRNPA2B1, HOMER1, IRF8, ITGB1, KAT8, KPNA2, KRT23, KRT5, KRT85, LUZP1, MAP7D1, MRPL21, MRPL22, MYL4, NAV1, NDUFB1, NR3C1, NUDT18, NUDT5, OTUD4, PCP4L1, PDLIM7, PLD1, PRDX1, PRKACA, PSMB4, RAB4B, RAI14, RASEF, RBMX2, RBMXL1, RPE, RPS14, RPS3A, RRP1, SAFB, SELL, SGTA, SNU13, TGOLN2, TNFRSF8, UBAC1, UBE2M, VMP1, VSNL1, WBP4

Column: JEV2-15-e70361-s002.xlsx-Figure_3E_LoVo-Unnamed_1
Genes (973): A2M, AAAS, AARSD1, ABHD10, ABI3BP, ACAA2, ACAD10, ACO2, ACOX1, ACP1, ACP6, ACTBL2, ACTMAP, ACTR6, ADAM22, ADAMDEC1, ADCY6, ADGRE2, ADSS1, AFG2B, AHCY, AHCYL2, AIMP1, AJUBA, AKR1B10, ALG6, ANTXR2, ANXA11, ANXA3, AP3S1, APBB1IP, APOC1, APOC3, APOE, APP, APRT, AQR, ARF4, ARF5, ARHGEF1, ARHGEF17, ARHGEF2, ARID4A, ARL1, ARL2, ARL2BP, ARPC5L, ASMTL, ASPH, ATF6, ATG3, ATIC, ATP5MG, ATP5PF, ATP6AP1, ATP6V0D1, ATP6V1B1, ATP6V1C2, ATP6V1F, AUP1, B3GAT3, BABAM2, BAD, BAG4, BAZ2A, BCAR1, BCL10, BCL2L14, BCR, BEND3, BMP2K, BOLA2, BORCS6, BPNT1, BRD2, BST1, BUD31, C18orf32, C1GALT1C1, C1orf116, C2, C4B, C8B, C8orf33, C9orf78, CA13, CA3, CACNB4, CALR, CALU, CAMK2A, CAMKK2, CAMP, CANX, CAPZA1, CARS1, CASK, CASP14, CAV1, CBFB, CBLB, CBR3, CBX5, CC2D1A, CCDC12, CCDC125, CCDC134, CCDC28A, CCDC59, CCDC86, CCDC88B, CCDC93, CCN1, CCNB1, CCNT1, CCT6B, CD151, CD44, CD47, CD82, CDH1, CDH5, CDIPT, CDK17, CDK5RAP1, CDK5RAP3, CDK9, CDKL5, CENPH, CEP135, CEP192, CEP95, CETN2, CFAP298, CFI, CHCHD5, CHD3, CHKA, CHMP1A, CHMP3, CHTF8, CIC, CISD1, CLASRP, CLIP1, CLIP4, CLPTM1, CLUH, CMAS, CMBL, CMC2, CNBP, CNN2, CNOT7, CNOT8, CNOT9, CNPY3, COL2A1, COLGALT1, COMMD6, COMP, COQ3, COQ8B, CORO1A, COXFA4L3, CPAP, CPNE1, CPSF6, CPSF7, CPT1A, CRIM1, CRIP1, CRNKL1, CRTC2, CSE1L, CSNK1E, CSNK1G1, CST3, CTBP1, CTDNEP1, CTSA, CTSF, CTSH, CWC15, CYBC1, CYGB, CYP20A1, CYRIA, CZIB, D2HGDH, DAP, DBN1, DCAF11, DCAF13, DCAF5, DCAF7, DCAF8, DCAKD, DCP2, DCPH1, DCT, DCTN1, DCTPP1, DDHD2, DDR1, DDX17, DDX3Y, DDX47, DDX60, DDX60L, DENND6A, DEPDC1B, DHCR7, DHX38, DICER1, DLD, DMGDH, DNAJA2, DNAJA3, DNAJB1, DNAJB12, DNASE2, DNM1L, DNTTIP2, DPY19L1, DSP, DSTN, DUS2, DUS3L, DUSP4, DYNC1LI1, DYSF, DZIP1, EARS2, ECH1, EDF1, EDRF1, EEA1, EED, EEF1A2, EGR2, EHD4, EI24, EIF2B4, EIF4E2, EIF6, ELAVL1, ELMO2, EPN1, EPS8L1, EPS8L2, ERBB2, EREG, ERGIC3, ERI3, EVI5L, EXOC3L4, EXOSC1, EXOSC5, EXOSC6, EXOSC7, EZHIP, F10, FABP3, FABP4, FAF2, FAH, FAM117B, FAM171A1, FAM3C, FAM50A, FANCD2, FANCI, FAU, FBL, FBLN5, FBN2, FBXO4, FCGBP, FCN1, FCN3, FDXR, FEZ2, FGD4, FIGNL1, FKBP14, FKBP1A, FKBP7, FKBP8, FMNL2, FMO5, FNIP1, FRG1, GABPB1, GAL3ST2, GALNT3, GAPDHS, GATAD2B, GATD1, GBF1, GCFC2, GCLM, GCNT3, GDF15, GFRA1, GMEB1, GMFG, GNPTAB, GOLGA1, GOLGB1, GOLM1, GON7, GOPC, GORASP2, GP2, GPALPP1, GPR107, GPS2, GPX2, GPX7, GRAP2, GRN, GSK3B, GTF2B, GXYLT1, H1-0, H1-5, HDAC3, HDGF, HEBP2, HECTD1, HEMK2, HIKESHI, HIRA, HLA-DRB1, HLA-DRB5, HLA-E, HMG20B, HMGB1, HMGCL, HMOX1, HNRNPA1, HNRNPA2B1, HNRNPA3, HNRNPK, HNRNPUL2, HOMER1, HPGD, HSCB, HSD17B7, HSDL1, HSPA2, HSPA5, HSPA8, HSPB1, HSPB7, HSPE1, HYDIN, HYOU1, IDH2, IFT74, IGFBP3, IGFBP7, IKZF1, IL13RA2, IL4I1, ILKAP, IMPA1, IMPDH1, INIP, INO80C, INPP5F, INSR, INTS11, IPO7, IQSEC1, IQSEC2, IRF2, IRF4, IRF8, ISCU, IST1, ITCH, ITGB1, ITGB5, ITK, ITM2B, ITPRID2, JAG1, JCHAIN, KANK2, KANSL1, KAT7, KCNN4, KDM6A, KDSR, KEAP1, KHSRP, KIAA0513, KIF18B, KIF1A, KIF21B, KIFC3, KLHL7, KPNA2, KPTN, KRT1, KRT23, KRT5, KRT6A, KRT6B, KRT7, KRT78, KRT80, KRT85, KTN1, L3MBTL3, LAD1, LAMP1, LAMP2, LARS1, LEMD2, LGALS3, LIG1, LIMD1, LIMS1, LIN28B, LPA, LRFN4, LRG1, LRRC47, LRRC57, LSM12, LSM14B, LSM2, LSM3, LUC7L, LUZP1, LXN, LYPLA1, LYSMD2, MACF1, MADD, MAGEB2, MAGEC1, MAOB, MAP2K5, MAP3K7, MAP3K9, MAP7D1, MAPK13, MAPRE1, MARCKS, MAT2A, MCM5, MDH1, MDH2, METAP1D, METTL15, METTL17, MGAM, MGAT2, MGRN1, MIB1, MID1, MIX23, MLKL, MMP9, MMS22L, MND1, MNDA, MPDU1, MRPL10, MRPL12, MRPL17, MRPL19, MRPL21, MRPL46, MRPL51, MRPL58, MRPS11, MRPS15, MRPS30, MSI2, MTA2, MTERF3, MTF1, MTFR1, MTG2, MTIF2, MTM1, MTMR10, MTPAP, MTREX, MTRR, MTTP, MYBL2, MYCBP, MYL4, MYO1B, MYO6, N4BP3, NAA25, NAA50, NAAA, NANS, NASP, NAT10, NAV1, NCBP3, NCEH1, NCOA7, NDRG1, NDUFA1, NDUFA2, NDUFA5, NDUFAF1, NDUFAF6, NDUFB1, NDUFB5, NDUFS5, NELFA, NELFB, NENF, NEU1, NFIC, NFRKB, NFYB, NFYC, NGLY1, NHP2, NIPSNAP2, NLRP2, NOC2L, NOC3L, NOL6, NOL8, NOP16, NPEPPS, NR2F2, NR3C1, NRIP2, NSMCE1, NT5DC1, NT5DC2, NUBPL, NUCKS1, NUDCD2, NUDT14, NUDT18, NUDT5, NUFIP2, NUP160, NUP214, OAF, ORC2, OSBP, OSBPL5, OTUB1, OTUD4, OXNAD1, OXSM, PA2G4, PACSIN2, PADI2, PAFAH1B3, PAIP1, PAK2, PALD1, PAPOLA, PARD6B, PARP9, PBDC1, PCLAF, PDCD10, PDCD2L, PDCD5, PDE12, PDE3A, PDHA1, PDLIM2, PDLIM7, PDP1, PEF1, PEX1, PEX5, PFDN2, PFDN4, PFN1, PFN2, PGM5, PHACTR2, PHACTR4, PHF5A, PHIP, PHKG2, PHLDB1, PIGG, PIK3CG, PIP5K1A, PKM, PKN2, PKP4, PLAUR, PLD1, PLD4, PLEKHA7, PLGRKT, PLIN1, PLXNA1, PLXND1, PMPCB, PNO1, POLD1, POLDIP2, POLE3, POLG, POLR1B, POLR3B, POLR3F, POTEF, PPIA, PPIC, PPIP5K1, PPL, PPP1CA, PPP1R10, PPP1R2, PPP1R37, PPP1R9B, PPP2R5A, PPP4C, PPWD1, PRDX5, PRDX6, PRKAB1, PRKACA, PRKCG, PRKCI, PRKDC, PRMT3, PROCR, PRPF31, PRPF40A, PRR3, PRSS2, PRUNE1, PSMA1, PSMA3, PSMB4, PSMB6, PSMD7, PSME3, PSMF1, PTER, PTMS, PTOV1, PURA, PUS1, PXN, RAB18, RAB1A, RAB21, RAB23, RAB27A, RAB27B, RAB31, RAB4B, RAB5B, RAB8A, RAB8B, RABEPK, RABGEF1, RABL3, RAC1, RAD23B, RAI14, RALA, RAMAC, RAN, RANBP10, RANBP2, RANBP6, RARS1, RASEF, RASSF2, RAVER2, RBM34, RBM8A, RBMX, RBMX2, RBMXL1, RBP1, RC3H1, RDH11, RER1, RFC1, RFK, RFWD3, RFX5, RHBDF2, RHEB, RIC8A, RILP, RLF, RNASE3, RNASEH2C, RNASET2, RNF113A, RNF114, RNF216, RNF7, RPAIN, RPL11, RPL13, RPL18, RPL22, RPL27A, RPL28, RPL29, RPL31, RPL34, RPL35, RPL38, RPL7A, RPP38, RPS11, RPS13, RPS14, RPS15A, RPS19, RPS20, RPS21, RPS24, RPS25, RPS27A, RPS3A, RPS5, RPS6KB2, RPSA, RPUSD3, RRP12, RSBN1, RTN4, RTRAF, S100A16, S100A6, SAAL1, SACK1D, SACS, SAFB2, SARNP, SBNO1, SCAF8, SCD5, SDCBP, SDE2, SDR39U1, SELL, SEMA3A, SENP3, SENP6, SEPHS1, SEPTIN7, SEPTIN8, SERBP1, SERPINA10, SERPINA3, SERPINC1, SET, SF3B2, SF3B5, SFPQ, SGSM3, SGTA, SH3GLB1, SH3GLB2, SHBG, SIRT2, SLC16A3, SLC1A5, SLC25A12, SLC25A3, SLC25A4, SLC26A3, SLC27A4, SLC2A3, SLC30A9, SLC33A1, SLC39A10, SLC44A2, SLC4A2, SLC5A1, SLC5A2, SLC67A2, SLC75A1, SLC7A1, SLC9A1, SLC9A9, SLU7, SLX9, SMAD1, SMARCB1, SMARCE1, SMG5, SMIM20, SMYD2, SNRK, SNRNP27, SNRNP70, SNRPB2, SNRPD3, SNU13, SNX30, SPATA20, SPATS2, SPIN1, SPINT1, SPINT2, SPOCK1, SRBD1, SRC, SRP14, SRPK1, SRSF10, SRSF3, SRSF6, SRSF7, SSBP1, ST6GALNAC1, STAB1, STAG1, STAT2, STMN1, STUB1, STX3, STX4, STX7, SUGT1, SULT1A1, SUMO1, SUPT4H1, SUPV3L1, SYNGR2, SYVN1, TACC1, TACC2, TAF10, TAF15, TAF1A, TAGLN2, TAP1, TATDN1, TBC1D7, TBCA, TBCK, TBK1, TBL3, TCOF1, TENM3, TENT2, TES, TEX264, TFE3, TGFB1I1, TGFBRAP1, TGOLN2, THBS4, THEM4, THEM6, THUMPD1, TIMCC, TIMM10B, TIMM50, TIMM9, TIPRL, TJAP1, TLE3, TLE5, TM9SF1, TMEM109, TMEM126A, TMEM62, TMEM87A, TMLHE, TMX1, TMX4, TNFRSF10A, TNFRSF10B, TNFRSF8, TNIK, TNRC6A, TNRC6B, TOMM20, TP53RK, TPD52L2, TPI1, TPPP3, TRANK1, TRAPPC10, TRAPPC3, TRAPPC5, TRIM11, TRIM22, TRIM27, TRIM29, TRIM41, TRIM47, TRIOBP, TRIP12, TSEN34, TSPAN3, TSPAN8, TSPYL1, TSR1, TSSK1B, TTC17, TTF2, TUBB4B, TXNDC16, TYW3, U2AF1, UBA5, UBAC1, UBAC2, UBE2K, UFC1, UGCG, UIMC1, UPF2, UPP1, UQCRB, URGCP, UVSSA, VASN, VAT1, VCAM1, VCAN, VCP, VCPIP1, VDAC3, VIP, VIPAS39, VLDLR, VMP1, VPS26B, VPS29, VPS35, VPS36, VPS52, VSNL1, VTA1, VTN, WBP4, WDR1, WTAP, XPNPEP1, XRCC6, YAP1, YBX1, YEATS4, YRDC, YWHAG, ZBTB7A, ZCCHC3, ZCRB1, ZFP36L2, ZFYVE1, ZKSCAN1, ZMAT2, ZMPSTE24, ZNF638, ZPR1

Column: JEV2-15-e70361-s002.xlsx-Figure_3E_LoVo-Unnamed_7
Genes (42): ADAM22, AP2S1, ARHGEF2, ARL1, ASPH, BAD, C9orf78, CA13, CAPG, CCDC134, CHMP1B, CTBP1, DBN1, DYNC1LI1, FAHD2A, FOXK2, HIRA, HSPB1, INTS11, LSM2, MAP3K9, MSH3, NUDCD2, NUFIP2, PARVG, PLIN1, POLE3, PTGES3, PWP1, PXN, RBM27, RBM34, RBMX2, RPL28, SCLY, SNRPB2, SYVN1, TACC1, TBCC, TRIM28, WDR1, XIRP1

Column: JEV2-15-e70361-s002.xlsx-Figure_3E_LoVo-Unnamed_14
Genes (63): AGPAT2, AP2S1, AP3B1, ARHGEF2, ARL1, ARMC8, BLOC1S3, C9orf78, CAPG, CCDC134, CHMP1B, CLIC2, COX7A2, CTBP1, DAPK1, DBN1, EBNA1BP2, FAHD2A, FOXK2, GATB, GUCY1B1, HSPB1, HYI, IKBKG, MAP3K9, MIOS, MRPL19, MSH3, NCKIPSD, NUDCD2, PALMD, PAPOLG, PARVG, PGGT1B, PHRF1, PITPNM1, PPP1R12C, PRAM1, PTGES3, PWP1, RBM25, RBM27, RPL28, RPL35A, SCLY, SFXN4, SIGIRR, SMIM20, SNAP29, SNRPB2, SYVN1, TACC1, TBCC, TDRD3, TMEM33, TNFAIP2, TP53I11, TRIM28, TTC9, UCKL1, WDR1, XIRP1, XRN1

Column: JEV2-15-e70361-s002.xlsx-Figure_3E_LoVo-Unnamed_21
Genes (36): ADAM22, APOC1, ASPH, BAD, BUD31, CA13, CPSF7, DHCR7, DYNC1LI1, EXOSC7, FKBP14, GFRA1, GRN, HIRA, HLA-E, INTS11, LSM2, NGLY1, NT5DC1, NUFIP2, PACSIN2, PALD1, PLIN1, POLE3, PPP4C, PSMD7, PXN, RBM34, RBMX2, RNF216, RPS20, TATDN1, TIMCC, TMX1, TRIP12, YEATS4

Column: JEV2-15-e70361-s002.xlsx-Figure_3F_PANC1-Unnamed_0; JEV2-15-e70361-s002.xlsx-Figure_3F_PANC1-Unnamed_2
Genes (136): ABI3BP, ADAMDEC1, ADGRE2, ADH5, ANXA3, APBB2, APOC1, ARID4B, ATIC, ATXN1, ATXN2L, C9orf78, CA3, CASP9, CC2D1A, CCDC86, CHTF8, CSNK1A1, CYGB, DBI, DDHD2, DNM1L, DUS2, DUSP12, DYSF, ECHDC2, EEA1, EHD4, EHMT2, ELAVL1, ENO1, EPHB2, EREG, EVI5L, FAH, FAM50A, FBXO17, FRG1, GDPGP1, GMEB1, GOLGA1, GSK3B, HECTD1, HIKESHI, HMOX1, HNRNPA2B1, HOMER1, IGLL5, INIP, IRF4, IRF8, ISCU, ITGB1, KAT8, KPNA2, KRT23, KRT5, KRT78, KRT85, KRT9, LAD1, LIG1, LIMA1, LIPH, LRFN4, LSM14A, LSM14B, LUZP1, MAP7D1, MCM5, MRPL21, MRPL22, MSH3, MYL4, NAPG, NAV1, NCAPD2, NDUFB1, NR3C1, NT5DC2, NUDT18, NUDT5, OTUD4, PCP4L1, PDLIM7, PDXP, PHACTR2, PKM, PLD1, PRDX1, PRKACA, PROCR, PSMB4, PSMD9, PSMF1, PTPRG, RAB4B, RAB8B, RAI14, RALY, RASEF, RASSF7, RBM25, RBMX2, RBMXL1, RPE, RPS14, RPS3A, RRP1, RRS1, SAFB, SDHD, SELL, SEMA3A, SET, SGTA, SNU13, SP3, STARD10, STAT3, TACC1, TGOLN2, TIMM22, TMEM33, TMEM87A, TNFAIP1, TNFAIP2, TNFRSF8, TP53I11, UBAC1, UBE2M, VMP1, VPS29, VSNL1, WBP4, ZZEF1

Column: JEV2-15-e70361-s002.xlsx-Figure_3F_LOVO-Unnamed_0; JEV2-15-e70361-s002.xlsx-Figure_3F_LOVO-Unnamed_2
Genes (103): ADAM22, AGPAT2, AP2S1, AP3B1, APOC1, ARHGEF2, ARL1, ARMC8, ASPH, BAD, BLOC1S3, BMX, BUD31, C9orf78, CA13, CAPG, CCDC134, CHMP1B, CLIC2, COX7A2, CPSF7, CTBP1, CYGB, DAPK1, DBN1, DHCR7, DYNC1LI1, EBNA1BP2, EXOSC7, FAHD2A, FKBP14, FOXK2, GATB, GFRA1, GRN, GUCY1B1, HIRA, HLA-E, HSPB1, HYI, IKBKG, INTS11, LSM2, MAP3K9, MIOS, MRPL19, MSH3, NCKIPSD, NGLY1, NT5DC1, NUDCD2, NUFIP2, PACSIN2, PALD1, PALMD, PAPOLG, PARVG, PGGT1B, PHRF1, PITPNM1, PLIN1, POLE3, PPP1R12C, PPP4C, PRAM1, PSMD7, PTGES3, PTPN13, PWP1, PXN, RBM25, RBM27, RBM34, RBMX2, RNASE3, RNF216, RPL28, RPL35A, RPS20, SCLY, SFXN4, SIGIRR, SMIM20, SNAP29, SNRPB2, SYVN1, TACC1, TATDN1, TBCC, TDRD3, TIMCC, TMEM33, TMX1, TNFAIP2, TP53I11, TRIM28, TRIP12, TTC9, UCKL1, WDR1, XIRP1, XRN1, YEATS4

Column: JEV2-15-e70361-s002.xlsx-Figure_3G_LOVO-Unnamed_9
Genes (60): ADAM22, AGPAT2, AP2S1, AP3B1, APOC1, ARHGEF2, ARL1, ARMC8, ASPH, BAD, BMX, CA13, CLIC2, COX7A2, CPSF7, CTBP1, CYGB, DAPK1, DBN1, DHCR7, DYNC1LI1, EXOSC7, FKBP14, FOXK2, GFRA1, GUCY1B1, HIRA, HLA-E, HSPB1, IKBKG, INTS11, LSM2, MIOS, MRPL19, MSH3, NCKIPSD, NGLY1, PACSIN2, PITPNM1, PLIN1, POLE3, PPP4C, PSMD7, PTGES3, PTPN13, PXN, RNASE3, RNF216, RPS20, SCLY, SFXN4, SMIM20, SNAP29, SYVN1, TBCC, TRIM28, UCKL1, WDR1, XRN1, YEATS4
